Gene lists read by software from the paper's tables and supplementary files (Rummagene). Names were converted to human gene symbols, whatever the organism studied; row order is not kept.

Genes (415): ABAT, ABCB11, ABCC1, ABCG1, ABCG5, ABCG8, ACACA, ACER3, ACHE, ACLY, ACO2, ACOT7, ACP3, ACR, ADH1A, ADH1B, ADH1C, ADORA1, ADORA2A, ADRA1A, ADRA1B, ADRA1D, ADRA2A, ADRA2B, ADRA2C, ADRB1, ADRB2, ADRB3, AGA, AGXT, AGXT2, AHR, AKR1B1, AKR1B10, AKR1C3, AKT1, ALDH1A1, ALDH2, ALDH3A1, ALDH3A2, ALDH7A1, ALOX5, AMD1, AMY2A, ANAPC2, APOA1, APOB, APOE, AR, ASS1, ATM, ATP2C1, ATP4B, ATP5F1B, ATP5MC2, BACE1, BCHE, BCL2, BECN1, CA2, CACNA1G, CACNA1H, CAD, CALM1, CASP10, CASP3, CASP8, CASP9, CAT, CCKAR, CCKBR, CCL11, CCL2, CCN2, CCNA2, CCND1, CCR3, CD19, CD86, CDK2, CER1, CES1, CFLAR, CHAT, CHEK1, CHRM1, CHRM2, CHRM3, CHRM4, CHRM5, CHRNA10, CHRNA2, CHRNA7, CNR2, COL1A1, COL3A1, CPB1, CPT1A, CPT2, CRAT, CROT, CRYZ, CS, CTH, CTNNB1, CTRB1, CTSD, CYCS, CYP1A1, CYP1A2, CYP1B1, CYP2C19, CYP2C8, CYP2C9, CYP2D6, CYP3A4, CYP7A1, DECR1, DHCR24, DHFR, DNMT1, DPP4, DPYD, DPYS, DRD1, DRD2, DRD3, DRD5, EGF, EGFR, ERAP1, ESF1, ESR1, ESR2, F10, F3, F7, FAAH, FABP4, FGA, FGB, FGF2, FGG, FIP1L1, FLT1, FOS, FUT3, G6PD, GABRA1, GABRA3, GABRA4, GABRA5, GABRA6, GATM, GCG, GHRL, GJA1, GLRA1, GOT1, GOT2, GPC3, GPT, GRIA2, GRIK2, GRIN1, GRIN2A, GSK3B, GSR, GSTA1, GSTM1, GSTM2, GSTP1, HBA1, HCK, HDC, HGF, HIBCH, HIF1A, HMGB1, HMGCR, HMOX1, HRH1, HRH2, HRH3, HRH4, HSD11B1, HSP90AB1, HSPA4, HSPA5, HTR1A, HTR1B, HTR1D, HTR1E, HTR1F, HTR2A, HTR2B, HTR2C, HTR4, HTR6, HTR7, ICAM1, IDH2, IDH3A, IDH3B, IDH3G, IDO1, IFNG, IL12A, IL12B, IL1B, IL2, IL4, IL6, INS, INSR, INVS, IRS1, ITGB2, ITGB3, ITPR1, JUN, KCNH2, KCNK7, KCNMA1, KCNQ1, KDR, KIT, KYAT1, KYNU, LCAT, LDLR, LTA4H, MAOA, MAP4, MAPK1, MAPK10, MAPK14, MAPK3, MAPK8, MAPK9, MAPT, MBD4, MCL1, ME2, ME3, MED16, MGAM, MKS1, MMP1, MMP2, MMP3, MPO, MTRR, MUC1, MUSK, MVK, MYO7A, NAMPT, NCOA1, NCOA2, NFE2L2, NFS1, NINJ1, NOS1, NOS3, NPEPPS, NQO1, NR1I2, NR3C1, NR3C2, OAT, ODC1, OPRD1, OPRM1, P4HB, PAICS, PARP1, PAWR, PCSK9, PCYT1A, PDE10A, PDE3A, PDE4B, PGR, PIM1, PKIA, PKM, PLA2G1B, PLA2G2A, PLAT, PLAU, PLAUR, POMC, PON1, PON2, POR, PPARA, PPARD, PPARG, PPP3CA, PPT1, PRDX3, PRKACA, PRKACB, PRKACG, PRKCD, PRKG1, PRKG2, PRKX, PRSS1, PRSS3, PSMA1, PSMA4, PSMA5, PSMB1, PSMB10, PSMB2, PSMB7, PSPH, PTGER2, PTGER3, PTGER4, PTGIR, PTGS1, PTGS2, PTPN1, PTPRZ1, PYGM, RABGGTA, RB1, REN, RGS6, RHO, RPL10A, RXRA, RYR1, RYR2, SAMHD1, SARS2, SCN5A, SCTR, SDS, SDSL, SELE, SHMT1, SHMT2, SLC18A2, SLC1A1, SLC1A2, SLC1A3, SLC25A12, SLC25A20, SLC2A2, SLC3A1, SLC6A2, SLC6A3, SLC6A4, SLC7A11, SLC7A9, SOD1, SPEN, SRC, SREBF1, SREBF2, SRR, SST, STAT3, STK17B, SULT1E1, TARS1, TARS2, TARS3, TAS2R14, TBP, TBPL1, TBXA2R, TDG, TDO2, THBD, TMPRSS11D, TNF, TNFSF11, TOP1, TOP2A, TP53, TPH1, TPH2, TRAPPC3, TUBA1A, TUBA1B, TUBA1C, TUBA3C, TUBA4A, TUBA8, TUBB, TUBB1, TUBB3, TXNRD1, TYMP, TYMS, TYR, UCKL1, UGT2B10, UGT2B11, UGT2B17, UNG, UPP1, UPP2, UPRT, VCAM1, VEGFA, WARS1, WARS2, XDH, XPO1
Column: 12906_2018_2356_MOESM5_ESM.xlsx-Sheet1-Title_Network_pharmacology-based_strategy_to_identify_key_pharmacological_pathways_of_Zuojinwan_for_treatment_of_gastritis_Authors_Yuanyuan_Shi_et_al
Caption: was constructed based on PPI databases. As a result, the network was composed of **5**  Table S5. Interactions between putative targets of ZJW and known therapeutic target for gastritis. (XLSX 474 kb)

Genes (118): ADCY10, ADCY5, ADCY7, ADCY8, ADH1A, ADH1C, ADORA1, ADORA2A, ADRA2B, ADRB1, ADRB2, AKT1, ALDH2, ALDH3A2, ALDH7A1, AR, BCL2, BDKRB2, CALM1, CASP3, CASP9, CCL2, CCL28, CCR3, CCR9, CD86, CDC25A, CDK2, CHEK1, CHRM2, CNR1, CNR2, CROT, CTNNB1, CXCL12, CXCL8, DBT, DRD2, DRD3, DRD4, DRD5, EGFR, ESR1, GCG, GNA13, GNAI1, GNAI2, GNAS, GNAT2, GNB1, GRB2, GSK3B, GSTM1, HADHA, HCK, HRH1, HRH4, HSP90AA1, HSP90AB1, HSPA5, HTR1D, HTR1E, HTR2A, HTR2B, HTR2C, HTR6, HTR7, IFNG, IL1B, IL4, IL6, INS, JUN, KNG1, MAP2K1, MAP2K4, MAP3K3, MAPK14, MAPK3, MAPK8, MDM2, MYC, NFKB1, NFKBIA, NR3C1, NSDHL, OPRD1, OPRM1, PAK2, PENK, PF4, PIK3CA, PIK3CG, PIK3R1, PIK3R6, PKM, PLCB2, PLCB3, PLCG1, PPP3CA, PRKACA, PRKCD, PTPN1, RAF1, RB1, RELA, SHC1, SLC6A3, SRC, SST, SSTR1, SSTR3, STAT3, TP53, TRAF6, UGT2B17, VCAM1, YWHAZ
Column: 12906_2018_2356_MOESM6_ESM.xlsx-Sheet1-Title_Network_pharmacology-based_strategy_to_identify_key_pharmacological_pathways_of_Zuojinwan_for_treatment_of_gastritis_Authors_Yuanyuan_Shi_et_al
Caption: primarily. After removing the targets whose degree was less than or equal to two, 2**6**  Table S6. Major hubs in the network. (XLSX 14 kb)

Genes (7): ARSA, CENPT, ERCC3, MTA2, PON3, TAAR2, UBE2L3
Column: 12906_2018_2356_MOESM9_ESM.xlsx-Sheet1-Title_Network_pharmacology-based_strategy_to_identify_key_pharmacological_pathways_of_Zuojinwan_for_treatment_of_gastritis_Authors_Yuanyuan_Shi_et_al
Caption: Table S8. The major hubs of null-model- network were also supplemented in Additional file **9**  Table S9. The major hubs of null-model- network. (XLSX 8 kb)

Genes (15): ATP4B, CD19, CDH26, CTNNB1, FUT3, GHRL, HBA1, IL12A, IL12B, IL4, KCNQ1, MUC1, PRDX3, PTPRZ1, SST
Column: 12906_2018_2356_MOESM3_ESM.xlsx-Sheet1-Unnamed_1
Caption: of gastritis were collected in this study. The details were described in Additional file **3**  Table S3. Known therapeutic targets for gastritis. (XLSX 14 kb)

Genes (74): AKR1B1, AOX1, ATP4A, BCL2, CCKAR, CCKBR, CES1, CHRM1, CHRM2, CHRM3, CHRM4, CHRM5, CPT1A, CPT2, CRAT, CROT, DPYD, DRD2, DRD3, EGF, EGFR, FGA, FGB, FGF2, FGG, FLT1, HGF, HRH1, HRH2, HRH3, HRH4, HSD11B1, HTR1A, HTR2A, HTR3A, HTR4, KDR, KIT, MAP2, MAP4, MAPK3, MAPT, MPO, NOXO1, NR1I2, PLAUR, PON1, PPARD, PTGDR2, PTGER2, PTGER3, PTGER4, PTGS1, PTGS2, SCTR, SLC18A2, SLC22A4, SLC22A5, SLC25A20, SLC25A29, TOP2A, TUBA1A, TUBA1B, TUBA1C, TUBA3C, TUBA4A, TUBA8, TUBB, TUBB1, TUBB3, TUBB4B, TXNRD1, TYMS, XDH
Column: 12906_2018_2356_MOESM3_ESM.xlsx-Sheet1-Unnamed_4
Caption: of gastritis were collected in this study. The details were described in Additional file **3**  Table S3. Known therapeutic targets for gastritis. (XLSX 14 kb)

Paper: PMC6211468
